Paper: PMC11808089
Source: Rummagene, which extracts columns of genes from supplementary tables. Genes are given as human symbols even where the study used another organism, and not in the table's order.

Column: 41598_2024_Article_83657.nxml-Table_3-Gene
Genes (10): CCL4, CLEC4D, DEFB127, GNLY, HLA-C, IL33R, LILRB1, MUC19, TNFRSF10D, TRIM22

Column: 41598_2024_83657_MOESM3_ESM.xlsx-Supplementary_Table_S2-Supplementary_Table_S2_Genes_containing_candidate_SNPs_for_positve_selection_in_the_Maniq; 41598_2024_83657_MOESM7_ESM.xlsx-Supplementary_Table_S1-Unnamed_3
Genes (504): ABCB11, ABI1, ABR, ACADS, ADAM33, ADAMTS12, ADAMTS8, ADARB1, ADCY4, ADCY8, ADISSP, ADPRHL1, AEBP2, AGXT, AK7, ALDH9A1, AMBRA1, AMZ1, ANGEL1, ANKRD13C, ANKRD45, ANKS1B, ANO4, APBB1IP, APBB2, ARHGAP32, ARID4B, ASB5, ASPH, ATF2, ATP10D, ATP2A3, ATP5MC3, ATP8A1, ATP8B3, ATRN, AXIN2, BAIAP2, BARX2, BCAS3, BDKRB1, BDKRB2, BLNK, BLTP3B, BPTF, BRINP3, BTG4, C6orf15, CACNA2D3, CACNG1, CACNG3, CACNG5, CADPS, CALM1, CAMK1D, CAMK2B, CAMKK2, CAPN10, CARMIL1, CARS2, CBLN2, CCDC117, CCDC182, CCDC197, CCHCR1, CCL11, CCL7, CCL8, CCNG1, CD247, CDC42EP4, CDH11, CDH12, CDK13, CDK5RAP2, CDKAL1, CEP112, CEP128, CERS6, CHD7, CHLSN, CHN1, CHRNE, CLDN25, CLNK, CLVS1, CMIP, CNBD1, CNGA1, CNOT6L, CNTNAP2, COL11A2, COL18A1, COL4A1, COL4A2, COL5A1, COLEC10, COPS9, CORIN, CORO2B, COX7B2, CPAMD8, CPE, CPXM2, CRACR2A, CRADD, CREBL2, CRPPA, CRTAP, CSMD1, CSNK1A1, CSRNP1, CSRNP3, CUBN, CUL4A, CYP46A1, CYP4V2, DAPK1, DCDC2, DEGS2, DHRS12, DHRS9, DLGAP1, DLK1, DMAC1, DNAH11, DNM3, DRAM1, DRD2, DROSHA, DSTNP4, DUSP16, EBF3, EFCAB11, EHMT2, EIF4E3, ELF1, EMILIN2, EML1, ENO4, EPB41, ERG, ERO1B, EVA1C, EVL, EXOG, EYA2, F10, F13A1, FABP6, FAM124A, FAM149A, FAM227B, FAM78B, FARP1, FARP2, FASTK, FAT4, FBLN2, FBXO7, FCER2, FCSK, FHIT, FHOD3, FIP1L1, FIRRM, FKBP7, FOXP1, FOXP2, FRAS1, FRMD4A, FRMD4B, FSTL4, GABRA4, GABRA5, GABRB1, GAD1, GALNT17, GALNT3, GAN, GFRA1, GFRA4, GGPS1, GLB1, GNA12, GNPAT, GORASP1, GPR137B, GPR141, GPR176, GPR19, GPR26, GPR27, GPR35, GRAMD2B, GRK4, GRM8, GRTP1, GRXCR1, HAL, HAMP, HDAC11, HEATR1, HHIPL1, HIVEP3, HLA-DOA, HLA-DOB, HLA-DPA1, HLA-DPB1, HLA-DQA1, HLA-DQB1, HMGXB4, HMOX1, HSD17B2, HSPA12B, HTR3B, IFI27L2, IPO9, IQCE, ITGA9, ITGB1, ITPK1, ITPR2, JPH3, KCNAB1, KCND3, KCNJ5, KCNK13, KCNS3, KCTD8, KIAA0040, KIF1A, KIFAP3, KLF6, KLHL36, KLKB1, KSR2, LDB2, LEPROTL1, LHFPL6, LINGO2, LMTK1, LMX1A, LNX1, LPIN2, LRFN2, LRFN5, LRP1B, LRP2, LRRC3B, LRRC40, LRRC7, LUC7L2, LY6G6D, LY75-CD302, MAB21L4, MACROD2, MAD1L1, MAG, MALRD1, MAP2K6, MAVS, MDFIC, MEGF9, METTL18, METTL4, MGMT, MICALL2, MINK1, MIPEP, MITF, MLEC, MN1, MOB3B, MSI2, MSRA, MTERF4, MTMR12, MTR, MUC22, MVD, MYBPC1, MYCN, MYL12A, MYL12B, MYO1D, MYO3B, MYOC, MYOM1, NAGPA, NAV1, NCAM1, NDC80, NDUFA10, NDUFAF5, NETO1, NFIB, NFXL1, NID1, NIPAL1, NKAIN3, NOS1, NPAS2, NR5A2, NRG1, NRXN3, NSL1, NTF3, NUDT1, NUP210, NXPH1, OLIG3, OPCML, OR7C2, OSBPL6, OXSR1, OXT, PAFAH1B1, PANK2, PARD3B, PASK, PBK, PBX1, PCBP3, PCID2, PDGFD, PDZD2, PDZRN3, PGGT1B, PHACTR4, PHF14, PITPNB, PITPNC1, PKD1L2, PLA2G6, PLCB4, PLCG2, PLEKHA3, PLEKHA7, PLXDC2, POGK, POU2AF1, POU6F2, PPP4R4, PRDX6, PRKCA, PRKCB, PRKRA, PRND, PROK2, PROKR2, PROZ, PRPF18, PRRC2C, PTPRA, PTPRC, PTPRE, PTPRG, PTPRN2, PURG, RAB20, RAB2A, RALA, RAP1A, RBFOX1, RBFOX3, RBM34, RBM47, RBMS3, RBPMS, RELN, RHBDL2, RNF213, RNF24, ROBO2, RPE65, RPSA, RSU1, RUNX1, RXRG, RYR2, SAMD12, SARDH, SCFD2, SCN10A, SCN11A, SCN1A, SCN2A, SCN5A, SCN7A, SCN9A, SCYL3, SDC2, SDK1, SEC14L5, SEL1L2, SELE, SEMA6D, SERPINA1, SERPINA10, SERPINA12, SERPINA9, SERPINB5, SF3B3, SHTN1, SIGLEC1, SIPA1L2, SLC13A5, SLC19A1, SLC22A14, SLC23A2, SLC24A4, SLC25A38, SLC25A47, SLC30A4, SLC35F3, SLC4A10, SLC4A2, SLC9C2, SMCHD1, SMOX, SMTNL2, SNED1, SNRPN, SNX8, SORBS2, SOX6, SP4, SPMIP5, SPPL3, SRD5A2, STARD3NL, STK39, STXBP6, SUB1, SUSD5, SYN3, SYNE3, TADA1, TAFA1, TAFA5, TARBP1, TASP1, TBCE, TCERG1L, TCF12, TEC, TECPR1, THRB, THSD7A, TLR3, TMEM184A, TMEM9, TMPRSS5, TNN, TNR, TNS1, TOM1, TP63, TPM4, TRERF1, TRIM6-TRIM34, TRIM67, TTC21A, TTC21B, TTC28, TTYH3, UBE3A, UMODL1, UNC119B, UNC13C, USP28, VAC14, VASH1, VCAN, VSIR, WARS1, WASF3, WDFY2, WDR25, WDR48, WDR64, WNT2B, WRN, WWOX, WWP2, XBP1, XIRP1, XIRP2, XYLB, YAE1, ZBTB16, ZFR, ZNF155, ZNF277, ZNF280D, ZNF608, ZNF717, ZNF746, ZNF777, ZNF804B, ZNF839, ZNRF3, ZW10

Column: 41598_2024_83657_MOESM5_ESM.xlsx-Supplementary_Table_S5-Unnamed_6
Genes (42): ADAMTS17, ADGRE1, AKR1E2, APIP, ARHGAP28, C9orf78, CCL4, CLEC4D, CSNK1A1L, DEFB127, ESYT2, GCSH, GNLY, GPR78, HLA-C, HLA-DPA1, HLA-DPB1, HLA-DQB1, IGFBP5, IL33R, KRTAP4-8, LILRB1, MEIG1, MRPL51, MUC19, MYO3A, MYOM2, OR1N2, OR51B2, OR51Q1, ORC5, PKD1L2, PLOD3, PNMA8A, SMC2, SMC6, SPMIP4, TNFRSF10D, TOGARAM2, TRIM22, UTS2B, ZNF85
